Source: Rummagene, which extracts columns of genes from supplementary tables. Genes are given as human symbols even where the study used another organism, and not in the table's order.

Genes (799): MCM7, AFDN, MAPK8, TNFRSF10C, ARID1A, AMH, SFRP4, PIK3CB, MRM2, SUV39H2, SOCS1, UTY, CEBPA, IL3RA, IL12B, JAG2, CNTFR, WNT2B, ALK, ZBTB16, HHEX, DNMT3A, GRIA3, CASP12, PIAS1, PDGFB, IKBKG, CSF3R, CXXC4, FOSL1, MRPS5, GATA3, PLA2G2A, COL11A1, PPP2R2C, NTRK1, TSPAN7, POLB, CREB3L3, WT1, MGMT, TMUB2, ACAD9, CD14, FGF18, TLR2, H3-3A, WBP1, POLR2D, H2AX, PTPN5, LTBP1, FOS, FZD8, FGF13, FUBP1, ANGPT1, ERCC2, RAC1, RASA4, PDGFD, HSPA1A, BMP6, NOS3, VIM, RPS6KA6, FGFR3, MAPK12, EPO, BCL2L1, XRCC4, CDC6, AKT3, PAK5, LEFTY1, UBE2T, COL4A3, KDM5C, MECOM, MUTYH, COL1A2, PLA2G10, CASP7, RUNX1, FCF1, ERCC3, PIK3R3, MT-CO1, MSH2, FUT8, ITGB8, IGFBP3, TPO, CASP3, CALML6, RPS27A, PLA2G5, CD40, NCOR1, ACVR2A, TNFRSF10A, POLD1, LRP2, ATR, CBLC, TNC, FANCB, FGF12, COL3A1, PPP3R1, PIK3R1, H3C2, TCF7L1, SMAD4, CACNG4, HOXA9, SRSF2, LAMA1, DDB2, ID1, FGF1, NSD2, PRLR, GAS1, TSC1, CACNB3, FZD2, DKK2, GTF2H3, GRB2, BMP5, ZBTB32, SKP1, FASLG, DUSP2, JAK1, KLF4, TNF, FTH1, CCNA1, SMC1A, HRAS, SIN3A, WNT10A, SMC1B, GLI1, MAD2L2, IGF1, WNT6, FGF3, FGF19, IL15, BMP7, KRAS, NFKBIZ, SOCS3, LIFR, SPRY1, CCNE1, PPARG, JAK2, USP39, IFNA17, SF3A3, DLL3, RRAS2, FZD3, PRL, B2M, DDIT3, CDKN1A, ATG4D, GRIN1, SMAD2, IKBKB, FOXO4, NUBP1, FAAP24, IL11, NBN, CASP9, ITGB6, ETV1, SFRP1, KDM6A, PRKX, HOXA10, EIF2B4, FGFR1, SHC1, FLNA, LGALS1, CDC25C, SGK2, ATRX, FN1, HDAC11, CDC25B, IL12RB2, IL23R, DAXX, DUSP4, CALML3, TNN, IL19, CCNE2, CACNA2D3, PAK3, VEGFD, XPA, CDKN2A, EP300, COG7, CC2D1B, GNGT1, SOS2, PRKAA2, RELN, PBX1, PTTG2, CNOT10, MAPK1, PTCRA, CDH1, CYLD, COL4A5, ITGA2, PIK3R5, CCND3, CTNNB1, IL10, ITGA7, GNAS, NFE2L2, COL11A2, SETBP1, MPL, BAD, LAMC3, KMT2D, STAT3, WNT10B, EWSR1, LAMA3, CACNG1, ITGB4, SPRY2, FGF21, AR, RELA, SP1, MFNG, GNA11, DTX4, VEGFA, RAD50, FGF16, FGF4, AMMECR1L, BNIP3, FGFR4, CDK6, BIRC7, PLA2G3, IL13RA2, PTEN, EIF4EBP1, PBX3, IL1RAP, FGF20, ARNT2, COL27A1, MSH6, ZIC2, GNG4, HMGA1, MTMR14, ITGB3, CHUK, TSLP, NRAS, HSP90B1, CNOT4, UBB, LAT, ENDOG, IFNA7, NR4A3, ERBB2, DDIT4, RPL41, SOD2, DTX1, BMPR1B, PGF, TRIM39, RAC2, NF2, ASXL1, HSPB1, PLD1, MYD88, IL12A, MT-ATP6, MET, TSHR, APH1B, RHOA, COMP, PRKDC, CAPN2, IRAK3, JAG1, TTK, GRIN2A, IL1A, SPARC, COL4A6, PRPF38A, TNFRSF10D, HELLS, CDKN2B, GNAQ, PML, FGF9, THEM4, CACNB2, SF3B1, GPATCH3, CARD11, MAPK9, SFN, IDH1, FGF8, ZKSCAN5, SIRT4, DUSP6, PDGFA, WNT2, COL24A1, CDKN2C, IL5RA, DKK1, EDC3, MAPK10, PIK3CD, MYB, MT-CYB, GSK3B, DCXR, ITGA3, STAT1, NPM1, RFC4, LIF, LEFTY2, OSM, PIK3R2, HDAC2, BIRC3, SMAD9, PRKAR2B, SPP1, NOL7, NF1, CACNA2D4, CACNA1H, SMO, STMN1, IL1R1, CEBPE, ACVR1C, PRKACG, ZNF384, HHIP, CYBB, CREB5, HGF, IL22RA2, BRCA2, SOX17, KIT, NUPR1, SMARCA4, GADD45A, SMC3, COL1A1, CREB3L4, TGFB1, PLCG2, HSPA2, FZD9, PIK3R4, TBL1XR1, SOCS2, MAP2K1, BAX, IGFLR1, COL2A1, DDX50, IBSP, SHC4, CCND1, FZD7, GNG12, TNFSF10, PPP3CB, PSAP, IL7, BMP2, CACNB4, MAP3K13, POLR2J, MLF1, PRKCG, HOXA11, BRCA1, TFDP1, TP53, JAK3, IL24, BID, PRKACA, NTF3, FANCE, CLCF1, FLT3, IL6, PPP3CA, SOX9, TGFBR2, ARID1B, RUNX1T1, BMP4, CDC7, SYK, SPOP, SSX1, CHAD, PCK1, PDGFRB, ERCC6, MAP2K6, FLT1, PPARGC1A, PLCB4, ETS2, MEN1, BCL2, PAX3, LRRK1, LFNG, NPM2, CIC, FAS, MT-ND4, STAG2, ARMH3, CBL, DUSP8, CACNA1D, NGFR, LEPR, FLNC, FOLR2, PKMYT1, FGF14, CD19, EFNA1, IL20RB, IL22RA1, HDAC1, CCNA2, KITLG, IGF1R, IFNG, FGF10, E2F5, RXRG, CSF1R, FEN1, RASAL1, MTOR, AXIN1, BCL2A1, NKD1, NOTCH2, TGFB2, MAPK8IP2, DLL1, CRLF2, ITGA6, ID4, FBXW7, WNT5B, FANCG, VPS33B, IL11RA, RIN1, SHC3, CXCL8, TNR, FGF6, RBM45, IL2RA, GADD45B, FGFR2, EYA1, EFNA5, RAC3, PRDM1, NODAL, WIF1, IFNA2, SQSTM1, CDKN1C, ALKBH3, ZNF143, NFKBIA, FANCF, PLA2G4E, ACVR1B, DHX16, IL3, MAPK3, BCOR, E2F1, PRMT8, SMAD3, GATA2, PDGFRA, MAML2, INHBB, LEF1, TTC31, HDAC4, MAPT, HDAC10, PRKCB, IL20RA, MAP3K14, SLC4A1AP, BAIAP3, RPA3, VHL, WNT4, GADD45G, CAMK2B, MAP3K20, CACNG6, WNT7A, CCND2, KAT2B, ITGA9, TCF3, RASGRF2, NFKB1, BMP8A, CCNO, NUMBL, PLA2G4F, H3C10, AKT2, ITGA8, PPP2R2B, GDF6, CUL1, WNT16, PPP3CC, HBB, NGF, MYCN, GPC4, TGFB3, MAP3K5, LIG4, CHEK1, PTPN11, HDAC6, BAMBI, PDGFC, CACNA2D1, IL2RB, MYC, CDK2, TET2, TLX1, SPRY4, CSF3, TCL1B, PLAU, KMT2C, U2AF1, SMARCB1, PAX8, FTL, TLK2, SKP2, STAT4, MAP3K12, MPO, FGF2, PRKACB, SIX1, LEP, TMPRSS2, FGF11, PRKAR2A, GATA1, ETV4, RAD51, CCNB3, ATM, ARID2, IL1R2, COL5A1, POLR2H, RFC3, CACNA2D2, MED12, RAD21, CACNA1G, CSF2, PIM1, PLCE1, RASGRF1, GHR, CCNB1, FANCC, FOXL2, FGF22, MAP3K8, PLA2G4C, RUNX2, MT-ND2, WNT5A, MNAT1, HSPA6, EZH2, TRAF7, MDC1, PRKCA, CDC25A, ID2, APC, PITX2, NOTCH3, INHBA, NSD3, IL7R, TIAM1, AMER1, PTPRR, POLD4, IRS1, NOTCH1, CDKN1B, ITGB7, MDM2, DUSP10, PIK3CA, CACNA1E, SHC2, EFNA3, RNF43, FANCA, PLA1A, CDKN2D, TNFAIP3, RASGRP2, TPT1, DKK4, DTX3, GNG7, IL23A, LAMB4, H3C8, HES5, GLI3, PLA2G4A, MT-CO3, MAP2K2, HMGA2, HDAC5, ETV7, CASP8, HES1, COL5A2, NASP, SETD2, BAP1, TNFRSF10B, DNAJC14, MMP9, PIK3CG, SAP130, MT-CO2, ALKBH2, PLCB1, FGF5, NOG, THBS4, PHF6, RAD52, BDNF, LAMA5, PPP2CB, MCM4, NR4A1, EFNA2, SFRP2, CREBBP, HPGD, FGF7, CASP10, BRIP1, IL1B, BRAF, FANCL, NTRK2, EGF, CHEK2, NTHL1, CDK4, MLLT3, FST, AKT1, PPP3R2, ZC3H14, H3-5, HNF1A, GRIN2B, STK11, CCR7, PPP2R1A, LAMC2, MAP2K4, POLE2, RASGRP1, JUN, PLAT, ZNF346, RAF1, AGK, FGF17, MLH1, RBX1, IRAK2, IL6R, MCM2, SOS1, COL6A6, PBRM1, PROM1, THBS1, DLL4, RET, CREB3L1, CALML5, PCNA, DNMT1, MCM5, WNT7B, NSD1, DUSP5, CDC14B, IDH2, GZMB, PRKAR1B, ABL1, UBC, FZD10, COL4A4, CDC14A, EGFR, PAX5, PTCH1, CACNA1C, MAP3K1, MAPK8IP1, FGF23, RPS6KA5, VEGFC, MT-ND1, WNT11, EPOR, NFATC1, EPHA2, LAMB3, IL13, MMP7, WEE1, SOST, RB1, MMP3, HDAC3, TLR4, AXIN2, WNT3
Column: 41388_2020_1379_MOESM8_ESM.xlsx-Sheet2-Unnamed_1
Caption: PanCancer Pathways Panel (NanoString Technologies) comprising 800 genes, including 12 housekeeping genes (Supplementary File **4**)  Suppl. File 4

Genes (26): ADAP2, ABI3, WRAP73, DTX3, SRSF2, PON3, SMARCC2, PIGM, SH2B1, ELF3, INAFM1, ATAD3B, PAGE2, PPIH, ANKIB1, DTNB, PHF20L1, SRSF11, FHL1, E2F1, ADGRG7, GORAB, GPBP1L1, CREBRF, WWC2, NIPAL3
Column: 41388_2020_1379_MOESM7_ESM.xlsx-26_WGCNA-Hub
Caption: Based on a mean gene expression value of TPM > 5 across patient samples, 19,91**3**  Suppl. File 3

Paper: PMC7426263
